Paper: PMC2962594
Source: Rummagene, which extracts columns of genes from supplementary tables. Genes are given as human symbols even where the study used another organism, and not in the table's order.

Column: v1.xml-Table_1-Gene
Genes (14): NF1, PPP1CA, RPL36AL, VIP, GLI1, CTNNB1, DDR1, NINJ2, PPP1R14A, PTPRF, REST, GRINA, KLF9, MRAS
